Paper: PMC7850965
Gene lists read by software from the paper's tables and supplementary files (Rummagene). Names were converted to human gene symbols, whatever the organism studied; row order is not kept.

Column: 41380_2019_388_MOESM2_ESM.xlsx-Table_4_Gene-based_hits-Supplementary_Table_4_X_chromosome_gene-based_association_results_for_neuroticism_N_405_274
Caption: pseudoautosomal meta-analysis association results showed evidence of genomic inflation (quantile-quantile plots in Supplementary Figures **1**)  Supplementary Tables
Genes (705): ABCB7, ABCD1, ACE2, ACOT9, ACSL4, ACTRT1, ADGRG2, ADGRG4, AFF2, AGTR2, AIFM1, AKAP14, AKAP4, ALAS2, ALG13, AMELX, AMER1, AMMECR1, AMOT, ANOS1, AP1S2, APEX2, APLN, APOO, APOOL, AR, ARAF, ARHGAP36, ARHGAP4, ARHGAP6, ARHGEF6, ARHGEF9, ARL13A, ARMCX1, ARMCX2, ARMCX3, ARMCX4, ARMCX5, ARMCX6, ARR3, ARSD, ARSF, ARSH, ARSL, ARX, ASB11, ASB12, ASB9, ATG4A, ATP11C, ATP1B4, ATP2B3, ATP6AP1, ATP6AP2, ATP7A, ATRX, ATXN3L, AVPR2, AWAT1, AWAT2, BCAP31, BCLAF3, BCOR, BCORL1, BEND2, BEX1, BEX2, BEX3, BEX4, BEX5, BGN, BMP15, BMX, BRCC3, BRS3, BRWD3, BTK, C1GALT1C1, CA5B, CACNA1F, CAPN6, CASK, CBLL2, CCDC120, CCDC160, CCDC22, CCNB3, CD40LG, CD99L2, CDK16, CDKL5, CDX4, CENPI, CETN2, CFAP47, CFP, CHIC1, CHM, CHRDL1, CHST7, CITED1, CLCN4, CLCN5, CLDN2, CLDN34, CLIC2, CLTRN, CMC4, CNGA2, CNKSR2, COL4A5, COL4A6, COX7B, CPXCR1, CSAG1, CSTF2, CT45A5, CT47B1, CT55, CT83, CTAG2, CTPS2, CUL4B, CXCR3, CXorf38, CXorf58, CXorf65, CXorf66, CYBB, CYLC1, CYSLTR1, DACH2, DCAF12L1, DCAF12L2, DCAF8L1, DCAF8L2, DCX, DDX3X, DDX53, DGAT2L6, DIAPH2, DIPK2B, DKC1, DLG3, DMD, DMRTC1B, DNAAF6, DNASE1L1, DOCK11, DRP2, DUSP21, DUSP9, DYNLT3, EBP, EDA, EDA2R, EFHC2, EFNB1, EGFL6, EIF1AX, EIF2S3, ELF4, ELK1, EMD, ENOX2, EOLA1, EOLA2, ERAS, ERCC6L, ESX1, EZHIP, F8, F9, FAAH2, FAM120C, FAM133A, FAM156B, FAM199X, FAM3A, FAM47A, FAM47B, FAM47C, FAM50A, FAM9A, FAM9B, FAM9C, FANCB, FATE1, FGD1, FGF13, FGF16, FHL1, FLNA, FMR1, FMR1NB, FOXO4, FOXP3, FOXR2, FRMD7, FRMPD3, FRMPD4, FTHL17, FTSJ1, FUNDC1, FUNDC2, G6PD, GAB3, GABRA3, GABRE, GAGE1, GAGE10, GAGE12E, GAGE12J, GAGE2A, GATA1, GCNA, GDI1, GDPD2, GEMIN8, GJB1, GK, GLA, GLOD5, GLRA2, GLUD2, GNG5B, GNL3L, GPC3, GPC4, GPKOW, GPM6B, GPR101, GPR119, GPR143, GPR173, GPR174, GPR34, GPR50, GPR82, GPRASP1, GPRASP2, GPRASP3, GRIA3, GRIPAP1, GRPR, GSPT2, GUCY2F, GYG2, H2AP, H2BW1, H2BW2, HAUS7, HCCS, HCFC1, HDAC6, HDAC8, HDX, HEPH, HMGB3, HMGN5, HNRNPH2, HPRT1, HS6ST2, HSD17B10, HTATSF1, HTR2C, HUWE1, IDH3G, IDS, IGBP1, IGSF1, IL13RA1, IL13RA2, IL1RAPL1, IL1RAPL2, IL2RG, INTS6L, IQSEC2, IRAK1, IRS4, ITGB1BP2, ITIH6, ITM2A, JADE3, KCND1, KCNE5, KDM5C, KDM6A, KIAA1210, KIF4A, KLF8, KLHL13, KLHL15, KLHL34, KLHL4, KRABD4, L1CAM, LAGE3, LAMP2, LANCL3, LAS1L, LDOC1, LHFPL1, LONRF3, LPAR4, LRCH2, LUZP4, MAGEA1, MAGEA10, MAGEA11, MAGEA12, MAGEA3, MAGEA4, MAGEA6, MAGEA8, MAGEA9, MAGEB1, MAGEB10, MAGEB16, MAGEB17, MAGEB18, MAGEB2, MAGEB3, MAGEB4, MAGEB5, MAGEB6, MAGEC1, MAGEC2, MAGEC3, MAGED1, MAGED2, MAGEE1, MAGEE2, MAGEH1, MAGT1, MAMLD1, MAOA, MAOB, MAP3K15, MAP7D2, MAP7D3, MBNL3, MBTPS2, MCF2, MCTS1, MECP2, MED12, MED14, MID1, MID1IP1, MID2, MMGT1, MORC4, MORF4L2, MOSPD1, MOSPD2, MPP1, MSL3, MSN, MTCP1, MTM1, MTMR1, MTMR8, MXRA5, NAA10, NALF2, NAP1L2, NAP1L3, NCBP2L, NDP, NDUFA1, NDUFB11, NEXMIF, NHS, NHSL2, NKAP, NKRF, NLGN3, NLGN4X, NONO, NOX1, NR0B1, NRK, NSDHL, NUDT10, NUDT11, NUP62CL, NXF3, NXT2, NYX, OCRL, OFD1, OGT, OPHN1, OPN1LW, OPN1MW2, OR13H1, OTC, OTUD5, OTUD6A, P2RY10, P2RY4, PABIR2, PABIR3, PABPC1L2A, PABPC1L2B, PABPC5, PAGE1, PAGE2, PAGE2B, PAGE3, PAGE4, PAGE5, PAK3, PASD1, PBDC1, PCDH11X, PCDH19, PCSK1N, PCYT1B, PDHA1, PDK3, PDZD11, PDZD4, PFKFB1, PGAM4, PGK1, PGRMC1, PHEX, PHF6, PHF8, PHKA1, PHKA2, PIGA, PIM2, PIN4, PIR, PJA1, PLAC1, PLP1, PLP2, PLS3, PLXNA3, PLXNB3, PNCK, PNMA3, PNMA5, PNPLA4, POF1B, POLA1, PORCN, POU3F4, PPEF1, PPP1R3F, PQBP1, PRAF2, PRDX4, PRICKLE3, PRKX, PRPS1, PRPS2, PRR32, PRRG1, PRRG3, PSMD10, PTCHD1, PUDP, PWWP3B, RAB33A, RAB39B, RAB40A, RAB40AL, RAB41, RAB9A, RAB9B, RADX, RAI2, RAP2C, RBBP7, RBM10, RBM3, RBM41, RBMX, RBMX2, RBMXL3, RENBP, REPS2, RGN, RHOXF1, RHOXF2, RHOXF2B, RIBC1, RIPPLY1, RLIM, RNF113A, RNF128, RP2, RPA4, RPGR, RPL10, RPL36A, RPL36A-HNRNPH2, RPL39, RPS4X, RPS6KA3, RPS6KA6, RRAGB, RS1, RTL3, RTL4, RTL5, RTL8A, RTL8B, RTL8C, RTL9, S100G, SAGE1, SASH3, SAT1, SATL1, SCML1, SCML2, SEPTIN6, SERPINA7, SH2D1A, SH3BGRL, SH3KBP1, SHROOM2, SHROOM4, SLC10A3, SLC16A2, SLC25A14, SLC25A43, SLC25A5, SLC35A2, SLC38A5, SLC6A8, SLC7A3, SLC9A6, SLC9A7, SLITRK2, SLITRK4, SMARCA1, SMC1A, SMIM10, SMIM9, SMPX, SMS, SNX12, SOWAHD, SOX3, SPACA5, SPANXA1, SPANXA2, SPANXC, SPANXD, SPANXN1, SPANXN3, SPANXN4, SPANXN5, SPIN2A, SPIN2B, SPIN3, SPIN4, SRPK3, SRPX, SRPX2, SSR4, SSX1, SSX2, SSX3, SSX5, SSX7, STAG2, STARD8, STEEP1, STK26, STS, SUV39H1, SYAP1, SYN1, SYP, SYTL4, SYTL5, TAB3, TAF1, TAF7L, TAF9B, TAFAZZIN, TASL, TBC1D25, TBC1D8B, TBL1X, TBX22, TCEAL1, TCEAL2, TCEAL3, TCEAL4, TCEAL5, TCEAL7, TCEAL8, TCEAL9, TCEANC, TCP11X2, TENM1, TENT5D, TEX11, TEX13B, TFDP3, TFE3, TGIF2LX, THOC2, TIMM17B, TIMM8A, TIMP1, TKTL1, TLR7, TLR8, TMEM164, TMEM187, TMEM255A, TMEM31, TMEM35A, TMEM47, TMLHE, TMSB15A, TMSB15B, TMSB4X, TNMD, TRAPPC2, TREX2, TRMT2B, TRO, TRPC5, TSC22D3, TSPAN6, TSPAN7, TSPYL2, TSR2, TXLNG, UBA1, UBE2A, UBL4A, UBQLN2, UPF3B, UPRT, USP11, USP26, USP51, USP9X, UTP14A, UXT, VBP1, VCF2, VCX, VCX2, VCX3A, VCX3B, VEGFD, VGLL1, VMA21, VSIG1, VSIG4, WAS, WDR13, WDR44, WDR45, WNK3, WWC3, XAGE3, XAGE5, XG, XIAP, XK, XKRX, XPNPEP2, YIPF6, YY2, ZBTB33, ZC3H12B, ZC4H2, ZCCHC12, ZCCHC18, ZDHHC15, ZDHHC9, ZFP92, ZFX, ZIC3, ZMAT1, ZMYM3, ZNF157, ZNF182, ZNF185, ZNF275, ZNF280C, ZNF41, ZNF449, ZNF630, ZNF674, ZNF711, ZNF75D, ZNF81, ZRSR2, ZXDA, ZXDB

Column: 41380_2019_388_MOESM2_ESM.xlsx-Table_4_Gene-based_hits-Unnamed_7
Caption: pseudoautosomal meta-analysis association results showed evidence of genomic inflation (quantile-quantile plots in Supplementary Figures **1**)  Supplementary Tables
Genes (735): ABCB7, ABCD1, ACE2, ACOT9, ACSL4, ACTRT1, ADGRG2, ADGRG4, AFF2, AGTR2, AIFM1, AKAP14, AKAP4, ALAS2, ALG13, AMELX, AMER1, AMMECR1, AMOT, ANOS1, AP1S2, APEX2, APLN, APOO, APOOL, AR, ARAF, ARHGAP36, ARHGAP4, ARHGAP6, ARHGEF6, ARHGEF9, ARL13A, ARMCX1, ARMCX2, ARMCX3, ARMCX4, ARMCX5, ARMCX6, ARR3, ARSD, ARSF, ARSH, ARSL, ARX, ASB11, ASB12, ASB9, ATG4A, ATP11C, ATP1B4, ATP2B3, ATP6AP1, ATP6AP2, ATP7A, ATRX, ATXN3L, AVPR2, AWAT1, AWAT2, BCAP31, BCLAF3, BCOR, BCORL1, BEND2, BEX1, BEX2, BEX3, BEX4, BEX5, BGN, BMP15, BMX, BRCC3, BRS3, BRWD3, BTK, C1GALT1C1, CA5B, CACNA1F, CAPN6, CASK, CBLL2, CCDC120, CCDC160, CCDC22, CCNB3, CCNQ, CD40LG, CD99L2, CDK16, CDKL5, CDX4, CENPI, CEP290, CETN2, CFAP47, CFP, CHIC1, CHM, CHRDL1, CHST7, CITED1, CLCN4, CLCN5, CLDN2, CLIC2, CLTRN, CMC4, CNGA2, CNKSR2, COL4A5, COL4A6, COX7B, CPXCR1, CSAG1, CSTF2, CT45A1, CT45A2, CT45A5, CT45A6, CT47B1, CT55, CT83, CTAG2, CTPS2, CUL4B, CXCR3, CXorf38, CXorf58, CXorf65, CXorf66, CYBB, CYLC1, CYSLTR1, DACH2, DCAF12L1, DCAF12L2, DCAF8L1, DCAF8L2, DCX, DDX3X, DDX53, DGAT2L6, DIAPH2, DIPK2B, DKC1, DLG3, DMD, DMRTC1, DMRTC1B, DNAAF6, DNASE1L1, DOCK11, DRP2, DUSP21, DUSP9, DYNLT3, EBP, EDA, EDA2R, EFHC2, EFNB1, EGFL6, EIF1AX, EIF2S3, ELF4, ELK1, EMD, ENOX2, EOLA1, EOLA2, ERAS, ERCC6L, ESX1, EZHIP, F8, F9, FAAH2, FAM120C, FAM133A, FAM156A, FAM156B, FAM199X, FAM3A, FAM47A, FAM47B, FAM47C, FAM50A, FAM9A, FAM9B, FAM9C, FANCB, FATE1, FGD1, FGF13, FGF16, FHL1, FLNA, FMR1, FMR1NB, FOXO4, FOXP3, FOXR2, FRMD7, FRMPD3, FRMPD4, FTHL17, FTSJ1, FUNDC1, FUNDC2, G6PD, GAB3, GABRA3, GABRE, GABRQ, GAGE1, GAGE10, GAGE12E, GAGE12I, GAGE12J, GAGE13, GAGE2A, GAGE2B, GAGE2C, GAGE2D, GAGE2E, GATA1, GCNA, GDI1, GDPD2, GEMIN8, GJB1, GK, GLA, GLOD5, GLRA2, GLUD2, GNG5B, GNL3L, GPC3, GPC4, GPKOW, GPM6B, GPR101, GPR119, GPR143, GPR173, GPR174, GPR34, GPR50, GPR82, GPRASP1, GPRASP2, GPRASP3, GRIA3, GRIPAP1, GRPR, GSPT2, GUCY2F, GYG2, H2AP, H2BW1, H2BW2, HAUS7, HCCS, HCFC1, HDAC6, HDAC8, HDX, HEPH, HMGB3, HMGN5, HNRNPH2, HPRT1, HS6ST2, HSD17B10, HTATSF1, HTR2C, HUWE1, IDH3G, IDS, IGBP1, IGSF1, IKBKG, IL13RA1, IL13RA2, IL1RAPL1, IL1RAPL2, IL2RG, INTS6L, IQSEC2, IRAK1, IRS4, ITGB1BP2, ITIH6, ITM2A, JADE3, KCND1, KCNE5, KDM5C, KDM6A, KIAA1210, KIF4A, KLF8, KLHL13, KLHL15, KLHL34, KLHL4, KRABD4, L1CAM, LAGE3, LAMP2, LANCL3, LAS1L, LDOC1, LHFPL1, LONRF3, LPAR4, LRCH2, LUZP4, MAGEA1, MAGEA10, MAGEA11, MAGEA12, MAGEA3, MAGEA4, MAGEA6, MAGEA8, MAGEA9B, MAGEB1, MAGEB10, MAGEB16, MAGEB17, MAGEB18, MAGEB2, MAGEB3, MAGEB4, MAGEB5, MAGEB6, MAGEC1, MAGEC2, MAGEC3, MAGED1, MAGED2, MAGEE1, MAGEE2, MAGEH1, MAGIX, MAGT1, MAMLD1, MAOA, MAOB, MAP3K15, MAP7D2, MAP7D3, MBNL3, MBTPS2, MCF2, MCTS1, MECP2, MED12, MED14, MID1, MID1IP1, MID2, MMGT1, MORC4, MORF4L2, MOSPD1, MOSPD2, MPP1, MSL3, MSN, MTCP1, MTM1, MTMR1, MTMR8, MXRA5, NAA10, NALF2, NAP1L2, NAP1L3, NCBP2L, NDP, NDUFA1, NDUFB11, NEXMIF, NHS, NHSL2, NKAP, NKRF, NLGN3, NLGN4X, NONO, NOX1, NR0B1, NRK, NSDHL, NUDT10, NUDT11, NUP62CL, NXF2, NXF2B, NXF3, NXT2, NYX, OCRL, OFD1, OGT, OPHN1, OPN1LW, OPN1MW, OPN1MW2, OR13H1, OTC, OTUD5, OTUD6A, P2RY10, P2RY4, PABIR2, PABIR3, PABPC1L2A, PABPC1L2B, PABPC5, PAGE1, PAGE2, PAGE2B, PAGE3, PAGE4, PAGE5, PAK3, PASD1, PBDC1, PCDH11X, PCDH19, PCSK1N, PCYT1B, PDHA1, PDK3, PDZD11, PDZD4, PFKFB1, PGAM4, PGK1, PGRMC1, PHEX, PHF6, PHF8, PHKA1, PHKA2, PIGA, PIM2, PIN4, PIR, PJA1, PLAC1, PLP1, PLP2, PLS3, PLXNA3, PLXNB3, PNCK, PNMA3, PNMA5, PNMA6A, PNPLA4, POF1B, POLA1, PORCN, POU3F4, PPEF1, PPP1R3F, PQBP1, PRAF2, PRDX4, PRICKLE3, PRKX, PRPS1, PRPS2, PRR32, PRRG1, PRRG3, PSMD10, PTCHD1, PUDP, PWWP3B, RAB33A, RAB39B, RAB40A, RAB40AL, RAB41, RAB9A, RAB9B, RADX, RAI2, RAP2C, RBBP7, RBM10, RBM3, RBM41, RBMX, RBMX2, RBMXL3, RENBP, REPS2, RGN, RHOXF1, RHOXF2, RHOXF2B, RIBC1, RIPPLY1, RLIM, RNF113A, RNF128, RP2, RPA4, RPGR, RPL10, RPL36A, RPL36A-HNRNPH2, RPL39, RPS4X, RPS6KA3, RPS6KA6, RRAGB, RS1, RTL3, RTL4, RTL5, RTL8A, RTL8B, RTL8C, RTL9, S100G, SAGE1, SASH3, SAT1, SATL1, SCML1, SCML2, SERPINA7, SH2D1A, SH3BGRL, SH3KBP1, SHROOM2, SHROOM4, SLC10A3, SLC16A2, SLC25A14, SLC25A43, SLC25A5, SLC25A53, SLC35A2, SLC38A5, SLC6A14, SLC6A8, SLC7A3, SLC9A6, SLC9A7, SLITRK2, SLITRK4, SMARCA1, SMC1A, SMIM10, SMIM9, SMPX, SMS, SNX12, SOWAHD, SOX3, SPACA5, SPANXA1, SPANXA2, SPANXC, SPANXD, SPANXN1, SPANXN2, SPANXN3, SPANXN4, SPANXN5, SPIN2A, SPIN2B, SPIN3, SPIN4, SRPK3, SRPX, SRPX2, SSR4, SSX1, SSX2, SSX2B, SSX3, SSX4, SSX4B, SSX5, SSX7, STAG2, STARD8, STEEP1, STK26, STS, SUV39H1, SYAP1, SYN1, SYP, SYTL4, SYTL5, TAB3, TAF1, TAF7L, TAF9B, TASL, TBC1D25, TBC1D8B, TBL1X, TBX22, TCEAL1, TCEAL2, TCEAL3, TCEAL4, TCEAL5, TCEAL6, TCEAL7, TCEAL8, TCEAL9, TCEANC, TCP11X1, TCP11X2, TENM1, TENT5D, TEX11, TEX13A, TEX13B, TEX28, TFDP3, TFE3, TGIF2LX, THOC2, TIMM17B, TIMM8A, TIMP1, TKTL1, TLR7, TLR8, TMEM164, TMEM185A, TMEM187, TMEM255A, TMEM31, TMEM35A, TMEM47, TMLHE, TMSB15A, TMSB15B, TMSB4X, TNMD, TRAPPC2, TREX2, TRMT2B, TRO, TRPC5, TSC22D3, TSPAN6, TSPAN7, TSPYL2, TSR2, TXLNG, UBA1, UBE2A, UBE2NL, UBL4A, UBQLN2, UPF3B, UPRT, USP11, USP26, USP27X, USP51, USP9X, UTP14A, UXT, VBP1, VCF2, VCX, VCX2, VCX3A, VCX3B, VEGFD, VGLL1, VMA21, VSIG1, VSIG4, WAS, WDR13, WDR44, WDR45, WNK3, WWC3, XAGE3, XAGE5, XG, XIAP, XK, XKRX, XPNPEP2, YIPF6, YY2, ZBTB33, ZC3H12B, ZC4H2, ZCCHC12, ZCCHC18, ZDHHC15, ZDHHC9, ZFP92, ZFX, ZIC3, ZMAT1, ZMYM3, ZNF157, ZNF182, ZNF185, ZNF275, ZNF280C, ZNF41, ZNF449, ZNF630, ZNF674, ZNF711, ZNF75D, ZNF81, ZRSR2, ZXDA, ZXDB
